Paper: PMC8217518
Source: Rummagene, which extracts columns of genes from supplementary tables. Genes are given as human symbols even where the study used another organism, and not in the table's order.

Column: 41598_2021_Article_92320.nxml--Group
Caption: functions, ranging from sugar precursor synthesis, glycan processing, branching, galactosylation to terminal capping (Table **1**)  List of human glycosyltransferase genes used in the studyNucleotide sugar synthesisGNENANSNANPCMASCSTNucleotide sugar transporterUGNTGFTGANCMANEAMAN1A1MAN1BGlycan- processing glycosidaseMAN2A2MAN2B1MAN2B2MAN2C1MGAT1MGAT2MGAT3N-Glycan chain extensionMGAT4BMGAT4CMGAT5MGAT5BB4GALT1B4GALT2B4GALT3GalactosylationB4GALT5B4GALT6B4GALT7ST3GAL1ST3GAL2ST3GLA3SialylationST3GAL5ST3GAL6ST6GAL1ST6GAL2Fucosylation
Genes (31): B4GALT1 B4GALT2 B4GALT3 B4GALT5 B4GALT6 B4GALT7 CMAS GANC GNE MAN1A1 MAN1A2 MAN2A2 MAN2B1 MAN2B2 MAN2C1 MANEA MGAT1 MGAT2 MGAT3 MGAT4B MGAT4C MGAT5 MGAT5B NANP NANS ST3GAL1 ST3GAL2 ST3GAL5 ST3GAL6 ST6GAL1 ST6GAL2
